Paper: PMC12825294
Gene lists read by software from the paper's tables and supplementary files (Rummagene). Names were converted to human gene symbols, whatever the organism studied; row order is not kept.

Column: gkag034_supplemental_file.pdf-1-Unnamed_0
Genes (33): CALD1, DDX49, DDX54, DHX36, FBL, FBLL1, GNL2, GNL3, GTPBP4, HELLS, KIF22, KIF2A, LRPPRC, MKI67, MORC2, MYBBP1A, MYO1B, MYO1C, NPM1, PSIP1, RPL17, RPL4, RPS3A, SF3B1, SFPQ, THAP11, TMPO, TOP2A, VEZF1, XPC, YBX1, ZC3H14, ZNF638

Column: gkag034_supplemental_file.pdf-2-RRP1B
Genes (37): ATAD3A, BCLAF1, CEBPZ, CSDE1, DDX18, DDX24, EXOSC10, GTF3C5, IGF2BP3, LBR, MTA2, NCAPH2, NONO, NOP56, NUCLEOLIN, PHF6, POLR1E, POLRMT, PRPF8, PRRC2A, RECQL, RFC1, RRP7A, SART1, SCAF11, SERBP1, SF3B2, SMC4, SPTBN1, SUGP2, SUPT5H, TMEM201, TOP2B, TRIM28, UTP20, XRCC5, ZC3HAV1

Column: gkag034_supplemental_file.pdf-3-TEX10
Genes (26): ABCF1, BAZ1B, CPSF1, DDX5, GRWD1, GTF3C1, GTF3C3, HNRNPU, ILF3, KIF4A, LARP1, LAS1L, MDC1, NCAPD3, PDCD11, PELP1, POLR1B, POLR2A, PRKDC, RCC2, RIF1, SMARCA4, SMC2, THOC2, UHRF1, ZNF629
